Paper: PMC12364763
Gene lists read by software from the paper's tables and supplementary files (Rummagene). Names were converted to human gene symbols, whatever the organism studied; row order is not kept.

Column: 11596_2025_81_MOESM1_ESM.docx-0-Mutation_of_gene
Genes (20): CDH1, COL1A1, CTNND2, DYNC2H1, FGD6, ITSN2, KCNA1, MIA3, MICAL2, MYH7B, NCKAP5, OGDHL, RBM26, RELN, SLC4A2, TMEM131, TP53, UBA6, UNC5D, WSCD2
